Gene lists read by software from the paper's tables and supplementary files (Rummagene). Names were converted to human gene symbols, whatever the organism studied; row order is not kept.

Genes (103): HS6ST2 JUN NOL3 CDO1 RRAS2 EIF4E3 FAS IL31RA RCAN2 GCNT1 NPDC1 SLC41A2 HBEGF LAMP3 ALOX5 TBX21 IL18R1 ENPP2 SIPA1L2 FBXO6 DMD PSME2 EBI3 CD38 PRG4 WARS1 OSBP2 ZDHHC19 IRAK3 TSHZ3 CXCL10 BHLHE40 GALNT10 FES IRAK2 AFDN PPIF PNMA2 CYFIP1 MAMLD1 PLSCR1 ANXA3 TANK IL2 EPSTI1 LAG3 METRNL TNFSF10 ATP6V0A4 DPP4 KIAA1671 MAP3K8 EGFL6 GLUL PALLD TM6SF1 BBS12 USP31 ENPP6 DNAJC6 ETV7 STEAP1 IL12RB2 LACC1 MUC1 PRR5L ATP8B4 MAST4 NPTX1 TMEM213 HSD11B1 IL18RAP CCR1 COXFA4L3 MTMR11 IFNG ITGAX KIRREL2 G0S2 GPR34 IL21 MYH7 ATP2B4 ASPHD2 LMO4 C4BPB CD274 CCNA1 GADD45G SLAMF7 GBP1 MATN4 TNFRSF18 CDYL2 CLIC2 STX3 IFI30 P2RX5 DNAJC12 TMEM200A FURIN EPAS1 PRDM8
Column: mmc2.xlsx-Day_13_Th1_genes_Agilent-Gene_symbol
Caption: at transcription start sites (TSS), which increased upon restimulation (Figures 1A, 1E, and S1A–S1C; **Table S1**)  Table S1. Th1 and Th2 Genes Identified by Gene Expression Profiling, Related to Figure 1Worksheet 1 shows genes significantly more highly expressed in human Th1 or Th2 cells after 13 days polarization (Agilent human G3 arrays). Worksheet 2 shows genes significantly more highly expressed in human Th1 or Th2 cells after 28 days polarization (Affymetrix U133 plus 2 arrays)

Genes (149): BHLHE22 HMMR FHL2 GNB4 TMEM266 CALD1 RNASE4 PI16 SIGLEC12 ACTA2 GAB2 GJB6 ENPP1 MYH10 COMP ECSCR CABLES1 IGF2BP3 LPCAT2 NDFIP2 CLDND2 HILPDA TMEM98 PLA2G4A GSTA4 ACOXL KCNK1 ADORA2B AHRR GJB2 OXER1 SMAD1 CTHRC1 SLC45A3 CYP19A1 SLC9A7 H1-1 CAPG DIXDC1 SEC11C UCHL1 VWCE DDC TMEM273 TERT CTDSPL CDC45 NT5DC2 PTGIS DUSP6 FILIP1L SLC17A9 RGS9 ZYG11A TPRG1 NFIL3 ST7 KCNN3 ARG2 CDCP1 GJC1 HTR2B IGF1 LMCD1 HECW2 TEX30 PDE4A HOMER2 ANXA8L1 MBOAT1 UTS2 AARD VSIG10L ATP12A CEP55 S1PR3 REEP2 CAMK1 SLC39A14 C1orf53 CHDH JCAD SLIT3 CAPSL ERRFI1 ADGRA3 CRH CCR4 LRRC32 MRC2 HIP1 PKIA IL17RB PMCH ANG B9D1 NEK6 ARMCX1 SOWAHC CPNE5 STK39 CA2 TNFSF11 AKAP12 FKBP7 PLEKHH2 MAOB ETS2 LIMA1 RBM47 MAOA IMPDH2 WDR41 CLDN1 GTF2IRD1 TRIM43 GALNT3 ZBTB8A ETFB F12 DLL3 GATM TMEM14A THBS4 GAD1 AUH ST8SIA4 ABHD6 ZNF697 GATA3 CDK2AP1 BFSP2 CAVIN3 NUDT8 INSIG1 RRS1 XAGE3 HACD1 NCS1 MYL9 CTNNAL1 PTGDR2 SCHIP1 PTPN20 PACSIN3 RPL39L PDE7B PTPN14 SPATS2L
Column: mmc2.xlsx-Day_13_Th2_genes_Agilent-Gene_symbol

Genes (207): LEF1 ATP2B4 PRF1 IL18RAP PLEKHG3 BBS12 ITGA5 SLAMF7 CXCR3 PAG1 IGF2R HAVCR1 NOTCH2 TNS3 DPF3 IL15 SLC41A2 N4BP1 ENPP2 SH2D3C TNF SOD2 BSPRY FAM169A IL23A AHNAK STING1 MUC1 SLC35D1 TPST2 TTC22 CORO1B CXCR6 IFNG DYRK2 ODAPH KLF2 CD2 SYNE2 CRYBG3 CRISPLD1 CD226 SLA CCND3 ACVR1B RNF157 CD9 CTSD TRERF1 TIFA GNG2 FUT7 ABCA2 AQP3 EPS8 CAMK2D SH3BP5 FURIN CD74 ENPP4 ARL4C TRPS1 RIN3 KIAA1671 GAN SPEF2 IL6ST TXK GFRA2 ATP9A ANXA4 FBXO32 KSR1 GBP2 FLOT1 HLA-DQB1 ERMP1 SYNM YBX3 SGMS2 RIPOR2 ADA SLC48A1 NCR3 CYB561 HIVEP3 LPGAT1 DOCK5 ANKS1B AFDN CCR1 SUSD3 CFH EAF2 GBP5 PRSS23 SEMA7A UGCG STYK1 APBB2 PRAG1 LTB REG4 TBX21 FUT8 PTGFRN CEBPD CD70 TIMD4 KLRD1 MAP1LC3A WDFY2 DMD CALHM6 NRN1 GLUL FAM107B GGT1 NPDC1 GRHL1 IL23R PXN ANK3 SNX8 KCNA2 PLCG2 SYTL2 STAT1 LYN MGAT4A RORA GBP4 KIAA1217 ZNF101 CAV1 CHD7 CPEB2 FEZ1 ITGA3 LST1 DMRT2 PLEK ZNRF1 FES FGFBP2 CDC42EP3 ITGA6 TOB1 TSPAN14 PPFIBP2 OTUD1 IRAK2 CSTF2 NCALD DSTN DAPP1 MAPKAPK2 PALM2AKAP2 HS6ST2 CD86 TRAT1 LAG3 ADTRP RASGEF1A GNLY SORT1 DGKI STEAP1 LGALS3 LIN7A JUN SNCA MID2 LBH GCH1 ME3 CYSTM1 TM6SF1 NEK3 RPS6KA3 FNIP2 IL18R1 CD55 TANK BCR CD27 ALPK1 SERPINB8 CITED2 COXFA4L3 SPATA13 ANXA3 CNIH4 F5 GLS CCDC50 SQOR TNFAIP8 IL12RB2 GZMK SELL DOK5 FN1 NCF2 TSHZ3 TSPAN18 HAVCR2
Column: mmc2.xlsx-Day_28_Th1_genes_Affy-Gene_Symbol

Genes (271): PPARG SV2C FBXL17 GRSF1 NMT2 CD84 IFNE IL9R IL4 RTL6 SMIM3 BACE2 EFNA5 MYLIP RBM47 DUSP6 HMCES TOX EVI5 CHD9 CTNNA1 PTP4A1 FMNL2 HNRNPU ATP10D EOMES RYR2 RNF144A GRAMD2B GALNT3 HILPDA IL9 HOMER1 TNIP1 PLEKHA1 VEGFA PIK3R3 ABCB1 TBL1X HACD1 RRP15 ZMAT1 ITGAV PHKA1 BAG2 MBNL2 ACER3 SYPL1 TNIK MTAP SSBP2 STAMBPL1 PHC1 CIBAR1 ABHD6 ARG2 PLEKHA5 ENPP3 KIF3A PKIA STK4 CHDH SERPINB9 CCNG2 NME7 CD5 IRX3 BNIP3 PTPRK CMTM8 SLC41A1 PSMC2 CFAP95 CA2 RHOQ GPR183 ETS2 TRAF3IP3 RYR1 FNBP1 B4GALT6 ST7 SPINT2 MAN1C1 HMGN5 PARPBP IGF2BP3 AOAH INPP4B PLEKHO1 PRKCA LAYN VAPA NCS1 HOMER2 AGPS B3GNT5 TTLL7 IL4R DCBLD1 PTPN14 MAOA PHLDA1 DAPK1 AGAP4 IGF1 CD47 TRIM69 ITM2C CHN2 MTURN BHLHE22 FREM2 SGPL1 APLP2 PLAAT3 DDX5 PDE4A SRSF11 ASXL1 KRT1 RHBDD2 SLC25A13 NTRK1 BEX3 IFNAR2 CNKSR2 SLC39A14 WDR41 GAD1 ZFTA CDCP1 MAPK8 EEIG2 NUDT11 SMAD5 SANBR PCNX1 RNF125 DPY19L3 CAMK1 MGLL PHLPP1 PECAM1 GATA3 PTGDR2 FOSL2 UTP25 NEK6 ACSL4 PTGS2 ZNF697 CCDC88A FILIP1L NREP IL5 LIMA1 MYBL1 CACNA1D SRI TIGD2 SH2D1B GAB2 SOX4 SESN3 ABAT ABHD17B NKD2 CREM TNFRSF11A FRY AHI1 RASGRP4 TCF4 ZNF827 ENY2 PIK3R6 PMCH ZC3H12C XCL1 ARGLU1 ZNF175 EEF2K TMEM273 RERE DNAJC21 FANCL AHR NOL4L AHRR LPCAT2 PLPP1 ENC1 NT5C3B CDC42BPA FZD3 EPAS1 RABEP2 PDLIM5 MIMS2 ATP6V0A2 RGS9 SMAD1 GSPT1 CNNM2 ATP1B1 ZEB2 GRAMD1A PXYLP1 ARAP2 TFDP2 RAD50 TSEN54 ACTN1 PALS1 RPL37 PIGA OTULINL PIK3R1 PLCL1 PTER CAMSAP1 PHLDA2 MAML3 METTL9 JADE2 B3GALNT2 CYSLTR1 RUNX1 GNG4 RCBTB2 TNFRSF9 QSER1 STAM SLC39A8 GCLC ST8SIA4 MIB1 NFKBIZ MBOAT1 OSBPL3 PDE7B LPXN LRRC32 METTL21A PLA2G4A RNF138 IKZF2 PLAGL1 HS2ST1 ABTB2 PTGIS PAQR8 ATG5 PAK1 ADORA2B TPRG1 IL13 IL17RB DPY19L1 SMURF2 ISCA1 MCC HPGDS SLC8A1 MICU3 RAB27B SMPDL3A TET3 PDE4D TSLIG3C
Column: mmc2.xlsx-Day_28_Th2_genes_Affy-Gene_Symbol

Genes (181): LIF FLT1 SEC31B H2AC19 DAD1 TBX2 HS3ST3B1 VPS37B H1-2 TEX28 CD2 WDR74 ZNF608 RRAS MTBP GALNT18 PRDM1 PARP16 H2AC8 CSF2 EED NFATC2IP TOMM40L TNFSF10 TRIB2 PGM2 SMAD2 IL18RAP TIPE2 NFU1 ZSCAN10 KNTC1 ATP5IF1 CCDC200 TPTE TEX14 PRSS2 CC2D2B KHSRP SLC25A6 TSEN15 H3C3 ODF1 GTPBP1 UBA1 SPTAN1 TRIM69 CDK6 LMNB1 ARF6 DHTKD1 RDX PCF11 TIMD4 CCL4L1 NHS ETS1 H2AC13 H2AC18 RUMY3 USP3 HDAC7 MBOAT1 ZNF574 WIPF1 NAA11 IL2RA PIWIL1 EMC9 GRAP MEAK7 FOXN2 H1-3 FURIN MCM10 RNF8 TUBA1A TOMM40 DNAJC12 PPP1R15A ANP32E DPP4 RUBCNL EMID1 CYP2R1 HAVCR2 TBC1D10B GPR68 IL23R GZMB H1-4 TRAF3IP3 ACRV1 CXCL8 OGA PSMD9 SMIM20 ZNF84 HSD17B3 HSPA1B H3C8 CD53 CBFA2T3 COTL1 FYB1 CYTIP BHLHE40 NUCB1 EIF3L HBS1L GPR174 TTC28 IFNG HPD H2AC11 HMG20B HIVEP2 SLC41A2 ENTPD1 DROSHA PRF1 MCTP2 DAXX DCUN1D5 NTS H2AC6 CCL4L2 RSRC2 CD55 TMEM154 INHBA ETV6 NINJ2 IFNGR1 H2BC18 CLEC2D SATB1 NAPB RUNX1 CRTC3 GBA1 ZC3HAV1 CCSER2 EGLN3 GNRH2 NEDD9 BTRC PDE4D CCL3 FBRS STK17B AGPAT1 INPP5A SCAF1 TMEFF2 H3C15 CLIC5 H3C14 FGD2 CCNL1 H1-5 WDR19 XCR1 SAMD5 SMNDC1 H3C2 AKT3 KIFC1 PHLDA1 PBX4 ICOS CCL4 CD69 H2AC14 IL12RB2 EPN2 NTPCR SP1 KIF2C FHAD1 FRG2
Column: mmc7.xlsx-Hs_BAY_P-TEFb-Closest_gene_TSS
Caption: human Th1 cells and found that it was associated with 75% of T-bet super-enhancers (**Table S6**)  Table S6. P-TEFb, RelA, Med1, Aff4, and Brd4 Binding Sites in Restimulated Human Th1 Cells Treated with DMSO or BAY 11-7082, Related to Figure 5The number of sequencing reads at each binding site is given in the table, along with the position of the sites relative to human T-bet super-enhancers and their associated genes (genes with closest TSS) and typical enhancers and their associated genes

Genes (284): TNFAIP3 RNF213 TOX2 FOS DOCK2 IFNGR2 CCDC80 BCL2L14 FNDC3B STOM TNFAIP8 YPEL1 SLA DNAJC5B PSTPIP1 ESYT2 XYLT1 PRR5L CCR7 MICAL2 FUT8 ADAM19 ZFYVE28 SMAD3 AOAH FCGR2A ZFP36L2 PTP4A2 P2RX5 NSMAF CLEC16A TGFBR2 ARL4C LANCL2 EAPP BHLHE40 DPP4 FUT7 MBP ATXN1 CD180 CSF2 TARP ALOX5AP ARID5A EFNA5 XBP1 PLEKHF1 DRD3 XIRP1 KLF2 AZI2 SLX1B SULT1A4 TLE4 TENT5C IFNL1 CEBPD ARHGAP25 JUN KCTD6 SACK1D RBPJ DDIT4 COX4I2 IRF2BPL ZNF318 GAL3ST2 COTL1 HAVCR1 PPIAL4F RESF1 SPP2 NFKBIA EOMES PRKCQ SLX1A TBCC BCL3 IL33R LIPC HDAC7 TNFSF8 ITGB1 SP4 PDE4B ERMP1 UBASH3A BLM INPP5D TSPOAP1 XCR1 NAIF1 TNFRSF1A XCL2 ANKDD1A CPD CX3CR1 CROCC PIM1 NUAK2 KIAA1671 F2R TRIB1 CCL5 CCL3 ITGAE SPON2 CMC1 TNS4 CSK GPRIN3 VXN RUNX3 SMG6 SLAMF7 SRGN IKZF3 PTPRJ IFNG ACBD5 GZMB TGFBR3 BCOR PRSS2 ICA1 HERC1 UACA UCN3 GLIPR2 MAPK13 RBL2 COQ2 ADAP1 RASGRP1 SH3BGRL3 AKNA DUSP4 MPC1 TRIM33 STAT1 DOCK3 PPIAL4E BCL2 FURIN TIAM1 GRAP PTGER4 IL2RB LMX1B PRKCH PLEKHG4B MYO1F PREP RAP1GAP2 AGO2 SATB1 ACSL6 ZNF683 PMF1 DTHD1 FYN PXN DOCK5 MOB3A IRF1 JMJD4 CBX7 SEMA4D FASLG LCP2 RASA3 TSPAN14 FCRL6 NRROS SELL PPIAL4D ATP6V1G3 PKDCC HSPA6 FAM53B NIBAN1 ZFP36 EPN2 CD44 CXCR3 RAB27B ITK GNG2 IL2RA CHRNA9 CDC7 POFUT2 IL17RA LMOD3 TTC39C SPATA31H1 E2F3 CCND2 CDKL4 IKZF1 OSTF1 NBPF15 PRDM1 TPM4 ADGRG1 MGAT5 CCN4 SETBP1 SEPTIN9 WWOX TNFRSF10A PPIAL4A C3orf18 PCBP3 RBM38 CD38 DUSP5 ARSG MEAK7 CD300A RUNX2 BOLA2B IL12RB2 ARHGEF3 GRAP2 IL17F KCNA2 GZMA AKAP11 TBKBP1 SPTBN1 C1orf162 SKAP1 CHAMP1 CCR3 HFM1 EVL ID2 GPR68 RUNX1 CISH RAB37 RORA GIMAP2 TBC1D1 CCR2 SLC39A10 PTAFR RMI2 CCND3 PITPNC1 RCBTB2 PREX1 ETS1 CBFA2T3 LDHD CDRT15 TIAM2 PRRC2B GK5 APOBEC3H FAM3C DAD1 ST8SIA6 NCALD DUSP22 CARD11 KLF6 CAB39 HOPX ADRB2 STK17A LTBP2 BOLA2 PTPRC ASMTL CERS6 RALGPS1 SUSD3 CD226 N4BP1 UTRN SOCS1
Column: mmc3.xlsx-Table_S2_Human_super-enhancers-Closest_Gene_TSS
Caption: et al., 2013 identified 374 super-enhancers in human Th1 cells (Figures S2A and S2B; **Table S2**)  Table S2. T-bet Super-Enhancers in Human and Mouse Th1 Cells, Related to Figure 2The table shows coordinates of human and mouse T-bet super-enhancers and the closest RefSeq gene TSS. Some super-enhancers are associated with more than one gene (gene TSS lie within super-enhancers)

Paper: PMC4920892
